Paper: PMC13217714
Source: Rummagene, which extracts columns of genes from supplementary tables. Genes are given as human symbols even where the study used another organism, and not in the table's order.

Column: 12915_2026_2599_MOESM1_ESM.xlsx-Table_S11-Table_S11_Correlated_genes_under_relaxed_selection_in_long-lived_mammals
Genes (1686): AAAS, AAMP, AANAT, ABAT, ABCA13, ABCA2, ABCA4, ABCB5, ABCB9, ABCC1, ABCC8, ABCC9, ABCF3, ABCG1, ABCG2, ABHD12, ABHD16B, ABTB3, ACAA2, ACACA, ACADL, ACHE, ACOX2, ACOXL, ACSL1, ACTC1, ACTL7A, ACTL7B, ACTL9, ACTN1, ACTN3, ACTRT2, ADA, ADAD1, ADAM22, ADAM29, ADAMTS6, ADAMTS9, ADAMTSL1, ADCY3, ADCY8, ADGB, ADGRD1, ADGRD2, ADGRE1, ADIPOQ, ADNP2, AFF2, AFG2A, AFM, AGBL2, AGBL3, AGBL5, AGMO, AHI1, AHNAK, AKAP12, AKAP3, AKAP4, AKR1A1, ALDH1A3, ALDH2, ALG11, ALKBH5, ALKBH7, ALOX12B, ALS2, AMBP, AMDHD1, AMOT, AMPD2, AMPD3, ANAPC1, ANK2, ANKEF1, ANKMY1, ANKRD13A, ANKRD13B, ANKRD17, ANKRD2, ANKRD23, ANKRD34B, ANKRD34C, ANKRD35, ANKRD44, ANKRD49, ANKRD52, ANO2, AP1G2, AP2B1, AP3B2, AP3S1, APBA2, APBB1, APC2, APMAP, APOA1, APOA4, APOLD1, AQP5, AR, AREG, ARFGAP2, ARFGAP3, ARGLU1, ARHGAP1, ARHGAP12, ARHGAP21, ARHGEF10, ARHGEF11, ARHGEF12, ARHGEF16, ARHGEF17, ARHGEF28, ARHGEF39, ARHGEF4, ARHGEF40, ARIH1, ARL6, ARMC3, ARMC8, ARR3, ASB9, ASTN2, ASXL3, ATG2B, ATG7, ATL2, ATP11C, ATP13A4, ATP13A5, ATP1A1, ATP1B4, ATP2A2, ATP2B3, ATP4A, ATP6V0A2, ATP8A1, ATP8B1, ATPAF1, ATXN7, AVIL, AVL9, B3GAT1, BAIAP2L1, BAK1, BAX, BAZ1B, BBOX1, BBS1, BCKDHA, BCL9L, BCS1L, BEST1, BFSP2, BHLHE40, BICDL1, BIN2, BLM, BLTP1, BLTP3A, BMAL2, BMPER, BNIP1, BOC, BOLL, BOP1, BPIFB3, BPIFB4, BRD1, BRI3BP, BSN, BTBD18, BTBD7, C11orf68, C11orf96, C14orf119, C19orf67, C1D, C1QL1, C1orf116, C1orf232, C2CD2L, C2orf66, C5, C5AR2, C6orf118, C7orf25, C7orf57, CA3, CA7, CA9, CAB39L, CABP1, CABP5, CABS1, CACNA1F, CACNA1S, CACNA2D4, CADM3, CADM4, CALCOCO2, CALHM4, CAPG, CAPN12, CAPN6, CARMIL1, CARMIL3, CASP2, CBLN1, CBY2, CC2D1A, CC2D2A, CC2D2B, CCDC157, CCDC158, CCDC181, CCDC188, CCDC38, CCDC39, CCDC43, CCDC63, CCDC92, CCIN, CCM2, CCNY, CCR10, CD109, CD36, CD99L2, CDC37, CDCP1, CDH24, CDH9, CDK1, CDK5R1, CDK5R2, CDK5RAP3, CDK9, CDYL2, CENPF, CEP19, CEP350, CEP72, CETN2, CFAP184, CFAP251, CFAP52, CFAP54, CFAP57, CFAP77, CFAP91, CFAP97D1, CFH, CFTR, CGA, CGNL1, CHAF1A, CHD1L, CHD5, CHD8, CHDH, CHRAC1, CHRNB4, CHST11, CIAO1, CIB2, CIBAR2, CIC, CILP, CIMAP2, CISH, CIT, CLCA1, CLCN7, CLEC12B, CLGN, CLK1, CLTA, CNBP, CNGA2, CNGA4, CNN1, CNNM1, CNOT6L, CNP, CNTF, CNTNAP4, COA3, COA7, COCH, COG4, COG8, COL11A1, COL11A2, COL12A1, COL14A1, COL16A1, COL17A1, COL19A1, COL4A1, COL6A6, COL9A1, COL9A2, COMP, COPG1, COPS5, COX20, COX6B2, CPB2, CPEB2, CPED1, CPLANE1, CPLX3, CPM, CPSF4, CPSF6, CPXM2, CRACD, CRB1, CRHR1, CRHR2, CRIP2, CRISPLD1, CRYAB, CRYBA1, CRYBA2, CRYBA4, CRYBB1, CRYBB3, CRYBG2, CRYBG3, CRYGN, CRYGS, CSMD2, CSNK1G3, CSNK2A2IP, CSRP3, CSTPP1, CTH, CTNNA1, CTNND1, CTTNBP2, CUL2, CUL9, CX3CR1, CYB5R3, CYP1B1, CYP2E1, CYP2R1, CYSLTR2, CYTH4, CYYR1, DAGLB, DARS1, DAZL, DCK, DCLRE1C, DCN, DCT, DCTN1, DCUN1D1, DDI1, DDX20, DDX25, DDX27, DDX4, DDX42, DDX5, DENND2D, DENND3, DENND4A, DENND4B, DENND5B, DENND6A, DERA, DES, DGKI, DHDDS, DHFR, DHPS, DHRS1, DHTKD1, DHX30, DHX32, DHX36, DIDO1, DIMT1, DIPK2A, DIS3L, DISP1, DIXDC1, DLAT, DLEC1, DLGAP2, DMBT1, DMD, DMRT2, DNAH1, DNAH10, DNAH11, DNAH17, DNAH2, DNAH3, DNAH5, DNAH6, DNAH8, DNAH9, DNAI1, DNAJA3, DNAJB1, DNAJB8, DNAJC2, DNPEP, DNTTIP1, DOCK5, DOCK7, DOK2, DOK7, DOLK, DOP1B, DPCD, DPP10, DPY19L1, DRC1, DRC11, DRC11L, DRC2, DRD4, DRD5, DRGX, DSCAM, DSP, DTD2, DUSP22, DUSP6, DYNC1H1, DYNC1LI2, DYNC2H1, DYNC2LI1, DYRK4, E2F7, ECEL1, EDNRA, EDNRB, EDRF1, EEF1AKMT1, EEF2K, EFCAB5, EFCAB6, EFCAB9, EHD2, EHD3, EHMT2, EID1, EIF1AD, EIF2A, EIF2AK1, EIF2AK2, EIF2AK3, EIF2AK4, EIF3A, EIF3E, EIF3L, EIF3M, EIF4A1, EIF4A2, EIF4E, ELF3, ELMO2, ELMO3, EML4, EML5, EML6, EMP3, ENGASE, ENO3, ENPEP, ENTPD6, ENTREP2, ENTREP3, EPB41L5, EPC2, EPHA10, EPHB4, EPHB6, EPHX4, EQTN, ERICH3, ERN2, ERRFI1, ESYT2, EVA1C, EXD1, EXOC2, EXOC6, EXOC8, EXOSC3, EXOSC5, EXOSC7, EXT1, EXTL3, F2RL1, F2RL2, F9, FABP12, FAM131C, FAM135B, FAM149A, FAM161B, FAM167A, FAM171A1, FAM186B, FAM194C, FAM216A, FAM217A, FAM219B, FAM76B, FAM78B, FANCD2, FANCD2OS, FANCI, FANCM, FANK1, FASTK, FASTKD4, FAT1, FAT2, FAT3, FAT4, FBH1, FBXL12, FBXL14, FBXO21, FBXO24, FBXW8, FCRLB, FDPS, FEM1C, FER1L5, FERMT1, FGA, FGFR4, FHAD1, FHL1, FICD, FILIP1, FKBP5, FMNL2, FN1, FNDC7, FNDC8, FNIP2, FOCAD, FOXC1, FOXJ1, FOXK2, FRAS1, FREM2, FRMD4B, FRMD7, FRY, FSCN1, FSCN3, FTCD, FZD5, G6PC1, GABRG3, GALK2, GALNT11, GALNT7, GAPDHS, GAPVD1, GASK1B, GATA1, GBGT1, GCK, GCN1, GDA, GDF9, GFAP, GFUS, GGA2, GGACT, GIPC2, GIPR, GJA8, GJE1, GLDC, GLRX, GLT1D1, GLTP, GM2A, GMPR, GMPR2, GNAI1, GNAT2, GNAT3, GNB3, GNG4, GNL2, GNPNAT1, GOLGA4, GOT1, GPAM, GPAT2, GPATCH1, GPR108, GPR137, GPR143, GPR158, GPR26, GPR3, GPR39, GPR63, GPR84, GPRC6A, GRAMD2B, GREB1, GRID1, GRIK4, GRIK5, GRIN2A, GRIN2B, GRM2, GRM5, GRM6, GRM7, GRM8, GRSF1, GRXCR1, GSX1, GTF2A1L, GTF3C3, GTPBP1, GUCY1A1, GUCY2F, HBS1L, HDAC2, HDC, HDGFL3, HEATR6, HECTD4, HEPACAM, HERC2, HERC4, HES3, HGD, HHIPL2, HIGD2A, HINT2, HIPK4, HIRIP3, HIVEP1, HKDC1, HLCS, HMCN1, HMCN2, HMGXB4, HNF1B, HNRNPH2, HNRNPK, HNRNPR, HNRNPUL1, HNRNPUL2, HOOK1, HORMAD1, HOXA3, HOXB3, HOXB9, HPDL, HPS6, HRH1, HS6ST2, HS6ST3, HSD17B10, HSD17B4, HSP90AB1, HSPA2, HSPA8, HSPB9, HSPD1, HSPG2, HTATSF1, HTR1A, HTR2C, HTR3B, HTR5A, HTT, HUNK, HVCN1, HYOU1, IARS1, ID3, IFT172, IFT38, IFT46, IFT54, IFT74, IFT80, IGDCC4, IGFBP3, IGSF10, IGSF21, IGSF9, IGSF9B, IKBKG, IL18BP, IL1R2, IL1RAPL2, IL20, IL33, IL6R, IL9, INO80, INTS2, INTS4, INTS5, IP6K1, IP6K3, IPO4, IPO7, IQCE, IQCK, IRAG1, IRF2BPL, IRF5, ISLR, ISM1, ITGA4, ITGB1, ITPKA, ITPR1, ITPR2, ITPRID1, IZUMO3, JSRP1, JUP, KANSL1L, KASH5, KAT2B, KAT5, KATNIP, KBTBD12, KBTBD2, KBTBD4, KCNA3, KCNE5, KCNH2, KCNH4, KCNIP2, KCNJ14, KCNJ4, KCNK4, KCNS3, KCP, KCTD19, KCTD6, KCTD7, KDM2A, KDM5A, KDR, KIAA0232, KIAA0319, KIAA1210, KIAA1217, KIF13B, KIF16B, KIF17, KIF19, KIF21B, KIF23, KIF26B, KIF27, KIF2B, KIF3B, KIF5B, KIF5C, KIF7, KIF9, KIFC3, KL, KLB, KLC4, KLHDC3, KLHL1, KLHL18, KLHL32, KLHL35, KLHL40, KLK7, KPNB1, KRR1, KRT24, KRT40, KRT82, KSR1, KTI12, KTN1, LAMA2, LAMA3, LAMB1, LAMB3, LAMC1, LAMC2, LANCL3, LARGE1, LARP1B, LARP4B, LASP1, LCA5L, LCTL, LENG8, LEP, LEPROTL1, LGALS1, LGALSL, LGR6, LGSN, LHFPL5, LHX9, LIFR, LIG1, LIG3, LIG4, LIM2, LIMS2, LIN9, LIPC, LITAF, LMLN, LMOD3, LMTK2, LMX1A, LNPEP, LNX1, LOXL3, LRCH1, LRGUK, LRIT1, LRIT2, LRIT3, LRP1, LRP10, LRP4, LRRC24, LRRC3C, LRRC41, LRRC47, LRRC57, LRRC7, LRRC71, LRRC9, LRRK1, LRRK2, LUM, MAB21L1, MAB21L2, MADD, MAFA, MAG, MAGI1, MALRD1, MAMLD1, MAN2B1, MAN2C1, MANEAL, MAP1A, MAP1B, MAP2, MAP3K10, MAP3K6, MAP3K9, MAPK9, MAPRE1, MARCHF10, MARK2, MAS1, MATN3, MC3R, MC4R, MCAM, MCM10, MCM3, MDGA1, MEA1, MED30, MEDAG, MEGF10, MEGF11, MEGF8, MELTF, MEST, METTL27, MFAP3, MIA, MIB2, MIER2, MINPP1, MIP, MLLT6, MLST8, MLYCD, MMS19, MNAT1, MORC3, MOV10, MOV10L1, MOXD1, MPDZ, MPP4, MR1, MRPS11, MS4A15, MSH2, MSI1, MSMO1, MTCL1, MTHFR, MTLN, MTMR7, MTNR1B, MTREX, MTTP, MYADM, MYBPC2, MYL11, MYO18B, MYO1A, MYO1C, MYO1D, MYO1F, MYO1H, MYO5C, MYOF, MYOM2, MYPN, MYRFL, NAA25, NAA38, NAE1, NAF1, NARS2, NAT14, NAV1, NAV2, NBAS, NBEAL2, NCBP1, NCKAP1L, NDUFA5, NDUFA6, NDUFA9, NEB, NEDD4, NEK10, NEK5, NELFB, NELL1, NEURL4, NFRKB, NFS1, NGDN, NIP7, NIPAL4, NKPD1, NKX6-1, NLGN2, NLGN3, NLN, NLRP6, NMUR1, NOB1, NOG, NOL10, NOP16, NOP2, NOP9, NOS1, NOX1, NPAS2, NPC1, NPFFR1, NPFFR2, NPHP4, NPR1, NPSR1, NPTX1, NPTX2, NR1H3, NRCAM, NSD2, NSF, NSUN2, NT5DC2, NTN4, NUB1, NUBP1, NUCKS1, NUDC, NUDCD2, NUDT16L1, NUDT9, NUP155, NUP205, NUP210, NUP210L, NYX, OBI1, OBSCN, OBSL1, OCIAD2, ODAD3, ODAD4, ODC1, OGDHL, ONECUT2, OPN1SW, OPTC, OPTN, OR1I1, OR51S1, OR6S1, ORC3, OSBP, OSBPL11, OSBPL3, OSBPL9, OTOF, OTOGL, OTUB2, OTUD6B, OVOL3, P3H1, P3H3, PACS1, PADI1, PAH, PAM16, PANK4, PANX1, PAPLN, PAPSS2, PAX5, PAXBP1, PCDH17, PCDH7, PCF11, PCID2, PCM1, PCNT, PCNX2, PCNX3, PCSK6, PCYOX1L, PDC, PDE11A, PDE1C, PDE4A, PDE6A, PDE6B, PDE6C, PDE6H, PDE8A, PDE8B, PDK4, PDSS2, PDX1, PDXDC1, PDXP, PDZD7, PEAK1, PEG3, PEPD, PEX12, PEX5L, PEX7, PFAS, PFN1, PFN3, PGAM1, PHEX, PHF13, PHKB, PHLDB1, PI4KA, PIERCE2, PIEZO2, PIGA, PIGC, PIGP, PIGX, PIK3R6, PIP4K2B, PITPNM1, PITX1, PIWIL2, PKD1L2, PKD2L2, PLA2G4B, PLAAT5, PLAC1, PLAT, PLAU, PLCH2, PLCL1, PLCXD2, PLD1, PLD6, PLEC, PLEKHA7, PLEKHG2, PLEKHM1, PLEKHM3, PLET1, PLG, PLPP2, PLS3, PLTP, PLVAP, PLXDC1, PLXNA2, PLXNB1, PLXNC1, PLXND1, PNLIPRP1, PNMA2, PNPLA5, PNPLA7, PODXL, POLA1, POLA2, POLE, POLR2D, POLR3F, POLR3K, POM121L2, POU2F3, POU3F3, POU4F2, POU4F3, POU6F1, PPARD, PPEF2, PPFIA4, PPID, PPM1H, PPM1N, PPME1, PPP1CC, PPP1R10, PPP1R13B, PPP1R16B, PPP1R21, PPP1R3A, PPP1R3E, PPP2CB, PPP2R2D, PPP5C, PPWD1, PREX1, PRKCB, PRKCG, PRKG2, PRKN, PRKX, PRLR, PRMT2IP, PROSER1, PROSER3, PROX2, PRPF18, PRPF31, PRPH2, PRR22, PRRC2A, PRRG1, PRRT1, PRRT3, PRSS36, PRSS53, PRSS56, PRSS57, PRTFDC1, PRXL2B, PSMA7, PSMB8, PSMD3, PSMF1, PSMG4, PSPC1, PTCH1, PTCHD1, PTGER3, PTGFRN, PTGR2, PTGS2, PTK2, PTPN21, PTPRF, PTPRO, PTPRU, PTS, PUS1, PWWP3A, PXN, PXYLP1, PYGB, PYGM, RAB3GAP1, RAB9A, RABEP2, RALGAPA2, RALGPS1, RALYL, RAMP2, RAN, RANBP17, RAP1GDS1, RAPGEF2, RARRES1, RASAL3, RASD1, RASSF1, RASSF5, RASSF7, RBL1, RBM39, RBM44, RBM46, RBP2, RBP3, RCE1, RD3, RDX, REEP1, RELN, RETSAT, REXO5, RFC5, RFX8, RGS11, RHEBL1, RHOBTB2, RHOC, RIC1, RIC8B, RIMBP2, RINT1, RIPOR2, RMND5B, RND3, RNF111, RNF112, RNF113A, RNF123, RNF128, RNF148, RNF151, RNF167, RNF182, RNF213, RNF6, RNFT2, RNPEP, ROS1, RPL10, RPL10A, RPL11, RPL14, RPL18A, RPL37A, RPL6, RPL7, RPLP0, RPS26, RPS6KC1, RRM1, RRM2, RSPH1, RTCA, RTL9, RUFY3, RUNDC1, RUNX1T1, RUSC1, RUSC2, RXFP3, RYR2, RYR3, S100A9, S100Z, SACK1B, SACK1D, SACS, SAMD9L, SANBR, SARM1, SART1, SART3, SCAPER, SCARB1, SCIN, SCRN1, SCYL2, SCYL3, SDK1, SDK2, SEC11A, SEC23A, SEC23IP, SEC24D, SEMA3A, SEMA4A, SEMA5B, SEMA6D, SEPTIN1, SEPTIN8, SERPINB7, SERPINI1, SETD1B, SETD7, SETX, SFN, SFPQ, SFT2D3, SFTPD, SGCA, SGIP1, SH2D3A, SH3BP4, SH3BP5L, SH3D19, SHC2, SHCBP1L, SHF, SHISA4, SHISAL2A, SIK3, SIPA1L2, SIRAL2, SKIC2, SKOR2, SLC10A3, SLC13A2, SLC15A4, SLC16A11, SLC16A12, SLC18A3, SLC22A14, SLC22A23, SLC22A3, SLC25A28, SLC25A34, SLC25A41, SLC25A43, SLC26A5, SLC26A7, SLC26A8, SLC28A1, SLC29A1, SLC30A5, SLC32A1, SLC35D2, SLC38A5, SLC38A6, SLC39A1, SLC43A3, SLC44A4, SLC46A2, SLC4A10, SLC4A5, SLC6A15, SLC6A2, SLC9A1, SLC9A9, SLC9C2, SLCO2A1, SLITRK1, SLITRK2, SLITRK4, SMAD9, SMC1B, SMG1, SMG5, SMG6, SMG8, SMIM32, SMIM35, SMS, SMYD2, SNED1, SNRK, SNRNP35, SNX32, SNX6, SNX9, SORBS2, SORCS2, SORCS3, SORL1, SOX11, SOX2, SOX30, SP5, SPACA9, SPAG6, SPATA16, SPATA18, SPATA6, SPATC1L, SPATS2, SPECC1, SPEG, SPG11, SPHKAP, SPMAP2, SPON2, SPPL2C, SPTBN2, SRBD1, SRC, SRD5A3, SREBF1, SRFBP1, SRGAP2, SRP72, SRPK2, SRSF1, SRSF11, SRXN1, SSTR1, ST7, STAB2, STARD13, STIP1, STK31, STK36, STOML1, STOML3, STRIP1, STX16, STYXL2, SULT6B1, SUN1, SUPT5H, SVEP1, SYNC, SYNCRIP, SYNE1, SYNE2, SYNE3, SYNGAP1, SYNM, SYT11, SYT7, SYTL3, TAAR5, TACC3, TAF1, TANC1, TAS1R2, TAS1R3, TBC1D10B, TBC1D14, TBC1D20, TBC1D8, TBC1D8B, TBC1D9, TBC1D9B, TBR1, TCAIM, TCEA3, TCF7L1, TCFL5, TDG, TDO2, TDRD12, TDRD6, TDRD7, TDRD9, TEAD3, TEAD4, TEKT5, TEKTL1, TENM1, TENM4, TENT5D, TEPSIN, TEX29, TEX30, TFG, TFPT, TGFB3, THBS1, THRAP3, TIAM1, TIAM2, TIGD5, TMC1, TMC5, TMC6, TMED3, TMEM101, TMEM131, TMEM132A, TMEM132E, TMEM151A, TMEM151B, TMEM163, TMEM181, TMEM183A, TMEM185A, TMEM196, TMEM198, TMEM245, TMEM247, TMEM25, TMEM266, TMEM269, TMEM47, TMEM70, TMEM8B, TMIE, TMPRSS3, TNKS, TNKS2, TNMD, TNS2, TNXB, TOGARAM2, TOP2A, TOR1B, TP53I3, TPP2, TPPP3, TRAK1, TRAK2, TRAPPC11, TRAPPC3, TRAPPC6B, TRIM29, TRIM32, TRIM36, TRIM42, TRIM58, TRIM67, TRIM9, TRIP10, TRMT6, TRMU, TRNP1, TRNT1, TRPC1, TRPC3, TRPC5, TRPM1, TRPS1, TRRAP, TSC22D1, TSGA10, TSKS, TSNAXIP1, TSPYL4, TSSK6, TTC13, TTC23L, TTI1, TTLL10, TTLL3, TTLL5, TTLL8, TTYH2, TUBGCP5, TULP3, TULP4, TWNK, TYR, TYSND1, U2SURP, UBA1, UBA2, UBE2L3, UBE2V1, UBE2W, UBE4A, UBL3, UBL5, UBR1, UCK2, UCN, UCN3, UGT8, UHMK1, ULK3, ULK4, UNC119B, UNC13C, UNC45A, UNC45B, UNC50, UNC79, URB2, USH1C, USP1, USP24, USP42, USP50, UTP3, VAMP5, VANGL1, VAPA, VAT1, VCAN, VCP, VCPIP1, VIPAS39, VIPR1, VLDLR, VPS11, VPS13B, VPS16, VPS18, VPS39, VPS4A, VPS51, VPS53, VPS72, VWF, WASF1, WDFY2, WDFY4, WDR19, WDR33, WDR35, WDR49, WDR7, WDR74, WDR89, WIPF1, WIPI1, WLS, WNK1, WNK2, WNT7B, XRN1, XRRA1, XYLT1, YARS1, YTHDC2, ZBED4, ZBTB14, ZBTB35, ZC3H11D, ZC3H4, ZCCHC2, ZDHHC12, ZDHHC13, ZFAND4, ZFHX4, ZFP36L2, ZFYVE1, ZFYVE16, ZFYVE19, ZFYVE26, ZIC2, ZIC3, ZIC5, ZMYND15, ZNF142, ZNF143, ZNF24, ZNF277, ZNF322, ZNF335, ZNF541, ZNF629, ZNF646, ZNF703, ZNF710, ZNF830, ZSCAN2, ZSWIM3, ZSWIM4, ZW10, ZYG11B
